Paper: PMC8019224
Gene lists read by software from the paper's tables and supplementary files (Rummagene). Names were converted to human gene symbols, whatever the organism studied; row order is not kept.

Column: CAS-112-1443-s004.xlsx-upregulated-GeneName
Caption: Supplementary Material  Click here for additional data file
Genes (90): ACVR2A, AKT3, ANK3, ANKIB1, ANKRD17, ARAP2, ARHGAP26, ARID1A, ASAP1, BABAM1, C3, CBFA2T2, CCZ1, CNOT1, EGLN3, EHBP1, EMB, ERBIN, FAM13B, FAM53B, FANCL, FBXW7, FCHO2, FGD6, FGGY, FNDC3B, FOXO3, FTO, GALK2, GAPVD1, GDI2, GOLPH3, GON4L, GRAMD4, GSE1, HECTD1, HLA-DRB1, HLA-DRB5, HNRNPC, HNRNPM, HP1BP3, HPCAL1, HPS5, ICE2, ITGAL, KANK2, KLHDC10, KMT2C, KRABD5, MALT1, MAP3K1, METTL3, MINDY3, NAB1, NCAPD2, NEK6, NPAT, NRIP1, OPTN, PDE8A, PRELID2, RARS1, RBM39, RHBDD1, RNF19B, SAFB2, SCAF8, SCLT1, SCNM1, SCRG1, SFMBT2, SHKBP1, SHPRH, SLC37A3, SPIDR, SRSF4, STK39, TET2, TIMMDC1, TMEM181, TNPO3, TULP4, UBE2D2, URI1, UTRN, VAMP3, YPEL2, ZBTB20, ZEB1, ZNF532
